Source: Rummagene, which extracts columns of genes from supplementary tables. Genes are given as human symbols even where the study used another organism, and not in the table's order.

Genes (9): CA10 FHIT HSPB9 MYO3A NKX6-2 PENK RASSF1 SFRP2 SYNPO2
Column: ijms-26-07507.nxml-Table_1-Author

Genes (6): APC CDH1 MEIS1 NPTX2 SOX11 WIF1
Column: ijms-26-07507.nxml-Table_1-Gene

Paper: PMC12347328
